Paper: PMC5517040 (part 37 of 40)
Gene lists read by software from the paper's tables and supplementary files (Rummagene). Names were converted to human gene symbols, whatever the organism studied; row order is not kept.

Column: pcbi.1005633.s013.xlsx-Table_S11-Unnamed_813
Caption: influenza symptoms, as shown in Fig 3 and S2 Fig. There were 10 sDNBs (**S11 Table**)  sDNB and early-warning signals based on the other threshold.(XLSX)  Click here for additional data file
Genes (7): DCAF11, SAR1B, HYPK, UBAC1, FOS, B9D1, XRCC5

Column: pcbi.1005633.s013.xlsx-Table_S11-Unnamed_814
Caption: influenza symptoms, as shown in Fig 3 and S2 Fig. There were 10 sDNBs (**S11 Table**)  sDNB and early-warning signals based on the other threshold.(XLSX)  Click here for additional data file
Genes (7): VKORC1, ING4, BCL6, ZNF528, ENTPD7, CLTB, SH3GLB1

Column: pcbi.1005633.s013.xlsx-Table_S11-Unnamed_815
Caption: influenza symptoms, as shown in Fig 3 and S2 Fig. There were 10 sDNBs (**S11 Table**)  sDNB and early-warning signals based on the other threshold.(XLSX)  Click here for additional data file
Genes (7): SC5D, SERINC1, COPS5, ATF6, SDF2L1, SOD2, PALMD

Column: pcbi.1005633.s013.xlsx-Table_S11-Unnamed_816
Caption: influenza symptoms, as shown in Fig 3 and S2 Fig. There were 10 sDNBs (**S11 Table**)  sDNB and early-warning signals based on the other threshold.(XLSX)  Click here for additional data file
Genes (7): PPP2CB, SMCHD1, DHRS1, PRSS1, CENPN, PLEKHO1, KNG1

Column: pcbi.1005633.s013.xlsx-Table_S11-Unnamed_817
Caption: influenza symptoms, as shown in Fig 3 and S2 Fig. There were 10 sDNBs (**S11 Table**)  sDNB and early-warning signals based on the other threshold.(XLSX)  Click here for additional data file
Genes (7): PPL, BTK, UBXN4, ZNF654, DGKB, UTY, SKP1

Column: pcbi.1005633.s013.xlsx-Table_S11-Unnamed_818
Caption: influenza symptoms, as shown in Fig 3 and S2 Fig. There were 10 sDNBs (**S11 Table**)  sDNB and early-warning signals based on the other threshold.(XLSX)  Click here for additional data file
Genes (7): MMP1, BTN3A1, MDH1, HSF2, PLEK, EPAS1, CIRSR

Column: pcbi.1005633.s013.xlsx-Table_S11-Unnamed_819
Caption: influenza symptoms, as shown in Fig 3 and S2 Fig. There were 10 sDNBs (**S11 Table**)  sDNB and early-warning signals based on the other threshold.(XLSX)  Click here for additional data file
Genes (7): LIMD1, IL2, NAPA, ETNK1, STX12, UCK2, F2RL1

Column: pcbi.1005633.s013.xlsx-Table_S11-Unnamed_820
Caption: influenza symptoms, as shown in Fig 3 and S2 Fig. There were 10 sDNBs (**S11 Table**)  sDNB and early-warning signals based on the other threshold.(XLSX)  Click here for additional data file
Genes (7): KIF5B, BFAR, PSMA2, CKAP4, UBD, C1orf216, OAS2

Column: pcbi.1005633.s013.xlsx-Table_S11-Unnamed_821
Caption: influenza symptoms, as shown in Fig 3 and S2 Fig. There were 10 sDNBs (**S11 Table**)  sDNB and early-warning signals based on the other threshold.(XLSX)  Click here for additional data file
Genes (7): UQCC1, CYP1B1, CD48, HBS1L, PPP1R3D, C1orf216, SH3BGR

Column: pcbi.1005633.s013.xlsx-Table_S11-Unnamed_822
Caption: influenza symptoms, as shown in Fig 3 and S2 Fig. There were 10 sDNBs (**S11 Table**)  sDNB and early-warning signals based on the other threshold.(XLSX)  Click here for additional data file
Genes (7): JPT1, BBOF1, ZNF586, SORT1, ETV7, OR3A3, THEMIS2

Column: pcbi.1005633.s013.xlsx-Table_S11-Unnamed_823
Caption: influenza symptoms, as shown in Fig 3 and S2 Fig. There were 10 sDNBs (**S11 Table**)  sDNB and early-warning signals based on the other threshold.(XLSX)  Click here for additional data file
Genes (7): ANXA3, RNF170, DUSP6, FBLN2, COL8A2, UPB1, ALAS2

Column: pcbi.1005633.s013.xlsx-Table_S11-Unnamed_824
Caption: influenza symptoms, as shown in Fig 3 and S2 Fig. There were 10 sDNBs (**S11 Table**)  sDNB and early-warning signals based on the other threshold.(XLSX)  Click here for additional data file
Genes (7): DDX17, PRKCI, SCAMP1, LIMK2, PSMB3, UBAP1, PCOLCE2

Column: pcbi.1005633.s013.xlsx-Table_S11-Unnamed_825
Caption: influenza symptoms, as shown in Fig 3 and S2 Fig. There were 10 sDNBs (**S11 Table**)  sDNB and early-warning signals based on the other threshold.(XLSX)  Click here for additional data file
Genes (7): SNCA, PDIA3, PSMC2, SERPINB9, CCND1, SULT2B1, TGM3

Column: pcbi.1005633.s013.xlsx-Table_S11-Unnamed_826
Caption: influenza symptoms, as shown in Fig 3 and S2 Fig. There were 10 sDNBs (**S11 Table**)  sDNB and early-warning signals based on the other threshold.(XLSX)  Click here for additional data file
Genes (7): ITPK1, GPN3, COMMD10, XRCC4, DNAJB14, LHFPL2, PACC1

Column: pcbi.1005633.s013.xlsx-Table_S11-Unnamed_827
Caption: influenza symptoms, as shown in Fig 3 and S2 Fig. There were 10 sDNBs (**S11 Table**)  sDNB and early-warning signals based on the other threshold.(XLSX)  Click here for additional data file
Genes (7): HSPA13, ATP5F1E, CHRNB1, CHMP6, MAGEB2, KMT2D, SCG2

Column: pcbi.1005633.s013.xlsx-Table_S11-Unnamed_828
Caption: influenza symptoms, as shown in Fig 3 and S2 Fig. There were 10 sDNBs (**S11 Table**)  sDNB and early-warning signals based on the other threshold.(XLSX)  Click here for additional data file
Genes (7): ARL15, CDKL1, TRIM10, SS18, COQ2, MAT2B, NDUFA6

Column: pcbi.1005633.s013.xlsx-Table_S11-Unnamed_829
Caption: influenza symptoms, as shown in Fig 3 and S2 Fig. There were 10 sDNBs (**S11 Table**)  sDNB and early-warning signals based on the other threshold.(XLSX)  Click here for additional data file
Genes (7): AHSP, PLGRKT, LRRFIP2, DGLUCY, TIMM10B, DPM1, BTG3

Column: pcbi.1005633.s013.xlsx-Table_S11-Unnamed_830
Caption: influenza symptoms, as shown in Fig 3 and S2 Fig. There were 10 sDNBs (**S11 Table**)  sDNB and early-warning signals based on the other threshold.(XLSX)  Click here for additional data file
Genes (7): EIF2D, PGC, EPAS1, GSTA1, COX15, ZBTB6, IER5

Column: pcbi.1005633.s013.xlsx-Table_S11-Unnamed_831
Caption: influenza symptoms, as shown in Fig 3 and S2 Fig. There were 10 sDNBs (**S11 Table**)  sDNB and early-warning signals based on the other threshold.(XLSX)  Click here for additional data file
Genes (7): TIPIN, NAP1L4, ANXA2, NTS, AHSP, MTF1, ZNF230

Column: pcbi.1005633.s013.xlsx-Table_S11-Unnamed_832
Caption: influenza symptoms, as shown in Fig 3 and S2 Fig. There were 10 sDNBs (**S11 Table**)  sDNB and early-warning signals based on the other threshold.(XLSX)  Click here for additional data file
Genes (7): SLC5A1, CTSC, CREB1, EXOC5, TTR, ABCA12, ADM

Column: pcbi.1005633.s013.xlsx-Table_S11-Unnamed_833
Caption: influenza symptoms, as shown in Fig 3 and S2 Fig. There were 10 sDNBs (**S11 Table**)  sDNB and early-warning signals based on the other threshold.(XLSX)  Click here for additional data file
Genes (7): NPTX2, TBCCD1, FAM8A1, CEP83, RBM47, PMAIP1, ZNF460

Column: pcbi.1005633.s013.xlsx-Table_S11-Unnamed_834
Caption: influenza symptoms, as shown in Fig 3 and S2 Fig. There were 10 sDNBs (**S11 Table**)  sDNB and early-warning signals based on the other threshold.(XLSX)  Click here for additional data file
Genes (7): MRPL12, MRPL15, CAMKK2, GOT2, MPP1, ATG12, SMAD1

Column: pcbi.1005633.s013.xlsx-Table_S11-Unnamed_835
Caption: influenza symptoms, as shown in Fig 3 and S2 Fig. There were 10 sDNBs (**S11 Table**)  sDNB and early-warning signals based on the other threshold.(XLSX)  Click here for additional data file
Genes (7): MYCL, CDC50A, N4BP2L1, CNP, SRPK1, L2HGDH, UGT2B17

Column: pcbi.1005633.s013.xlsx-Table_S11-Unnamed_836
Caption: influenza symptoms, as shown in Fig 3 and S2 Fig. There were 10 sDNBs (**S11 Table**)  sDNB and early-warning signals based on the other threshold.(XLSX)  Click here for additional data file
Genes (7): ZNF701, CORIN, FSCN3, ARF5, PIK3CA, ISG20, CLEC2B

Column: pcbi.1005633.s013.xlsx-Table_S11-Unnamed_837
Caption: influenza symptoms, as shown in Fig 3 and S2 Fig. There were 10 sDNBs (**S11 Table**)  sDNB and early-warning signals based on the other threshold.(XLSX)  Click here for additional data file
Genes (7): MED28, SAR1A, CLIP4, OR1F1, PGP, SCHIP1, GTPBP1

Column: pcbi.1005633.s013.xlsx-Table_S11-Unnamed_838
Caption: influenza symptoms, as shown in Fig 3 and S2 Fig. There were 10 sDNBs (**S11 Table**)  sDNB and early-warning signals based on the other threshold.(XLSX)  Click here for additional data file
Genes (7): MMP7, ORM1, ANXA4, SLC6A12, PSENEN, SUMO3, MRPL39

Column: pcbi.1005633.s013.xlsx-Table_S11-Unnamed_839
Caption: influenza symptoms, as shown in Fig 3 and S2 Fig. There were 10 sDNBs (**S11 Table**)  sDNB and early-warning signals based on the other threshold.(XLSX)  Click here for additional data file
Genes (7): ZNF442, SC5D, SLC38A7, LRIF1, COX7A2, C14orf93, RMND5B

Column: pcbi.1005633.s013.xlsx-Table_S11-Unnamed_840
Caption: influenza symptoms, as shown in Fig 3 and S2 Fig. There were 10 sDNBs (**S11 Table**)  sDNB and early-warning signals based on the other threshold.(XLSX)  Click here for additional data file
Genes (7): AKIRIN1, SHOX2, MCL1, LRCH1, PRDX3, RS1, POLB

Column: pcbi.1005633.s013.xlsx-Table_S11-Unnamed_841
Caption: influenza symptoms, as shown in Fig 3 and S2 Fig. There were 10 sDNBs (**S11 Table**)  sDNB and early-warning signals based on the other threshold.(XLSX)  Click here for additional data file
Genes (7): PRICKLE4, DEF8, PMVK, CD47, TFG, ARMCX3, CAPG

Column: pcbi.1005633.s013.xlsx-Table_S11-Unnamed_842
Caption: influenza symptoms, as shown in Fig 3 and S2 Fig. There were 10 sDNBs (**S11 Table**)  sDNB and early-warning signals based on the other threshold.(XLSX)  Click here for additional data file
Genes (7): CD48, ARHGEF15, TRIM25, CDC34, NAB1, BST1, NHP2

Column: pcbi.1005633.s013.xlsx-Table_S11-Unnamed_843
Caption: influenza symptoms, as shown in Fig 3 and S2 Fig. There were 10 sDNBs (**S11 Table**)  sDNB and early-warning signals based on the other threshold.(XLSX)  Click here for additional data file
Genes (7): RGS3, TXN, TACC2, UCHL3, NPHS2, PIK3CG, ACSL3

Column: pcbi.1005633.s013.xlsx-Table_S11-Unnamed_844
Caption: influenza symptoms, as shown in Fig 3 and S2 Fig. There were 10 sDNBs (**S11 Table**)  sDNB and early-warning signals based on the other threshold.(XLSX)  Click here for additional data file
Genes (7): C11orf58, VCAN, HSPA8, PLEKHF2, ID3, ENTPD6, CDC50A

Column: pcbi.1005633.s013.xlsx-Table_S11-Unnamed_845
Caption: influenza symptoms, as shown in Fig 3 and S2 Fig. There were 10 sDNBs (**S11 Table**)  sDNB and early-warning signals based on the other threshold.(XLSX)  Click here for additional data file
Genes (7): GPR45, DBT, SMAD3, SEC61G, LY6E, TXNDC9, CHN2

Column: pcbi.1005633.s013.xlsx-Table_S11-Unnamed_846
Caption: influenza symptoms, as shown in Fig 3 and S2 Fig. There were 10 sDNBs (**S11 Table**)  sDNB and early-warning signals based on the other threshold.(XLSX)  Click here for additional data file
Genes (7): UTP14C, STAT5A, RIN2, IFIH1, PHEX, AKR1C2, ATP6V1C1

Column: pcbi.1005633.s013.xlsx-Table_S11-Unnamed_847
Caption: influenza symptoms, as shown in Fig 3 and S2 Fig. There were 10 sDNBs (**S11 Table**)  sDNB and early-warning signals based on the other threshold.(XLSX)  Click here for additional data file
Genes (7): SLC50A1, TMEM165, CLDN3, RETN, ZFYVE21, LY6G5C, COQ10B

Column: pcbi.1005633.s013.xlsx-Table_S11-Unnamed_848
Caption: influenza symptoms, as shown in Fig 3 and S2 Fig. There were 10 sDNBs (**S11 Table**)  sDNB and early-warning signals based on the other threshold.(XLSX)  Click here for additional data file
Genes (7): LPGAT1, PPP4R2, EMG1, COPS7A, PMAIP1, MCL1, P2RY10

Column: pcbi.1005633.s013.xlsx-Table_S11-Unnamed_849
Caption: influenza symptoms, as shown in Fig 3 and S2 Fig. There were 10 sDNBs (**S11 Table**)  sDNB and early-warning signals based on the other threshold.(XLSX)  Click here for additional data file
Genes (6): COL4A6, VAMP4, ECHDC3, CNOT7, CD55, TLR4

Column: pcbi.1005633.s013.xlsx-Table_S11-Unnamed_850
Caption: influenza symptoms, as shown in Fig 3 and S2 Fig. There were 10 sDNBs (**S11 Table**)  sDNB and early-warning signals based on the other threshold.(XLSX)  Click here for additional data file
Genes (7): ARID4A, IVD, HPSE, ARG1, MITF, CD163, MIIP

Column: pcbi.1005633.s013.xlsx-Table_S11-Unnamed_851
Caption: influenza symptoms, as shown in Fig 3 and S2 Fig. There were 10 sDNBs (**S11 Table**)  sDNB and early-warning signals based on the other threshold.(XLSX)  Click here for additional data file
Genes (7): MAFB, MARCO, YBX1, STK17B, HYPK, USP32, RFK

Column: pcbi.1005633.s013.xlsx-Table_S11-Unnamed_852
Caption: influenza symptoms, as shown in Fig 3 and S2 Fig. There were 10 sDNBs (**S11 Table**)  sDNB and early-warning signals based on the other threshold.(XLSX)  Click here for additional data file
Genes (7): MPG, CTSL, PDCD10, GOSR2, CD63, APOL2, OGFR

Column: pcbi.1005633.s013.xlsx-Table_S11-Unnamed_853
Caption: influenza symptoms, as shown in Fig 3 and S2 Fig. There were 10 sDNBs (**S11 Table**)  sDNB and early-warning signals based on the other threshold.(XLSX)  Click here for additional data file
Genes (6): IFT38, ANXA3, GUCY1A1, CMPK1, MORC3, FPGT

Column: pcbi.1005633.s013.xlsx-Table_S11-Unnamed_854
Caption: influenza symptoms, as shown in Fig 3 and S2 Fig. There were 10 sDNBs (**S11 Table**)  sDNB and early-warning signals based on the other threshold.(XLSX)  Click here for additional data file
Genes (7): ST3GAL2, INSL3, G6PC3, KERA, UTP14C, MPG, ARID4B

Column: pcbi.1005633.s013.xlsx-Table_S11-Unnamed_855
Caption: influenza symptoms, as shown in Fig 3 and S2 Fig. There were 10 sDNBs (**S11 Table**)  sDNB and early-warning signals based on the other threshold.(XLSX)  Click here for additional data file
Genes (7): PLS1, TMOD3, NADK, ETV3, UBE2D1, ETNK1, LIN7C

Column: pcbi.1005633.s013.xlsx-Table_S11-Unnamed_856
Caption: influenza symptoms, as shown in Fig 3 and S2 Fig. There were 10 sDNBs (**S11 Table**)  sDNB and early-warning signals based on the other threshold.(XLSX)  Click here for additional data file
Genes (7): ESRRA, TLR2, DDX4, PRPS1, SNRNP40, GUCY1A1, AURKAIP1

Column: pcbi.1005633.s013.xlsx-Table_S11-Unnamed_857
Caption: influenza symptoms, as shown in Fig 3 and S2 Fig. There were 10 sDNBs (**S11 Table**)  sDNB and early-warning signals based on the other threshold.(XLSX)  Click here for additional data file
Genes (7): PLA2G4A, ATP6V1C1, CKM, ITPRID2, LGALS3BP, AGPAT5, C14orf93

Column: pcbi.1005633.s013.xlsx-Table_S11-Unnamed_858
Caption: influenza symptoms, as shown in Fig 3 and S2 Fig. There were 10 sDNBs (**S11 Table**)  sDNB and early-warning signals based on the other threshold.(XLSX)  Click here for additional data file
Genes (7): VDR, TAP2, OPN1SW, DCAF10, PRORP, RNASE2, P4HA1

Column: pcbi.1005633.s013.xlsx-Table_S11-Unnamed_859
Caption: influenza symptoms, as shown in Fig 3 and S2 Fig. There were 10 sDNBs (**S11 Table**)  sDNB and early-warning signals based on the other threshold.(XLSX)  Click here for additional data file
Genes (7): MUSK, LYRM2, SQOR, COXFA4, TSPAN2, HSP90AB1, OSGEPL1

Column: pcbi.1005633.s013.xlsx-Table_S11-Unnamed_860
Caption: influenza symptoms, as shown in Fig 3 and S2 Fig. There were 10 sDNBs (**S11 Table**)  sDNB and early-warning signals based on the other threshold.(XLSX)  Click here for additional data file
Genes (7): CD177, RIT1, SEC61B, RIDA, BTN2A2, HSPE1, SLC22A4

Column: pcbi.1005633.s013.xlsx-Table_S11-Unnamed_861
Caption: influenza symptoms, as shown in Fig 3 and S2 Fig. There were 10 sDNBs (**S11 Table**)  sDNB and early-warning signals based on the other threshold.(XLSX)  Click here for additional data file
Genes (7): SAMHD1, PFKFB3, DEFB1, RPL38, ZNF654, ATP1B3, TMEM126B

Column: pcbi.1005633.s013.xlsx-Table_S11-Unnamed_862
Caption: influenza symptoms, as shown in Fig 3 and S2 Fig. There were 10 sDNBs (**S11 Table**)  sDNB and early-warning signals based on the other threshold.(XLSX)  Click here for additional data file
Genes (7): ZNF107, GLCE, GLA, RXRG, TBK1, MSMB, CDH2

Column: pcbi.1005633.s013.xlsx-Table_S11-Unnamed_863
Caption: influenza symptoms, as shown in Fig 3 and S2 Fig. There were 10 sDNBs (**S11 Table**)  sDNB and early-warning signals based on the other threshold.(XLSX)  Click here for additional data file
Genes (7): P2RX7, NDUFS4, UBE2J1, DENND4A, ATP6V1F, SLC37A1, SNAP23

Column: pcbi.1005633.s013.xlsx-Table_S11-Unnamed_864
Caption: influenza symptoms, as shown in Fig 3 and S2 Fig. There were 10 sDNBs (**S11 Table**)  sDNB and early-warning signals based on the other threshold.(XLSX)  Click here for additional data file
Genes (7): COXFA4, HNRNPF, DENND4A, MSX1, LILRA5, OBSL1, UQCRC2

Column: pcbi.1005633.s013.xlsx-Table_S11-Unnamed_865
Caption: influenza symptoms, as shown in Fig 3 and S2 Fig. There were 10 sDNBs (**S11 Table**)  sDNB and early-warning signals based on the other threshold.(XLSX)  Click here for additional data file
Genes (7): FGF1, SLC37A1, WAC, CXCL12, SEMA3A, NFE2L3, S100G

Column: pcbi.1005633.s013.xlsx-Table_S11-Unnamed_866
Caption: influenza symptoms, as shown in Fig 3 and S2 Fig. There were 10 sDNBs (**S11 Table**)  sDNB and early-warning signals based on the other threshold.(XLSX)  Click here for additional data file
Genes (7): TUSC2, ADAMTS1, SHOX2, BBOF1, HAGH, PPP1R15A, CLEC10A

Column: pcbi.1005633.s013.xlsx-Table_S11-Unnamed_867
Caption: influenza symptoms, as shown in Fig 3 and S2 Fig. There were 10 sDNBs (**S11 Table**)  sDNB and early-warning signals based on the other threshold.(XLSX)  Click here for additional data file
Genes (6): ADPGK, FNDC3A, MIF, FBXL15, RBM7, CD86

Column: pcbi.1005633.s013.xlsx-Table_S11-Unnamed_868
Caption: influenza symptoms, as shown in Fig 3 and S2 Fig. There were 10 sDNBs (**S11 Table**)  sDNB and early-warning signals based on the other threshold.(XLSX)  Click here for additional data file
Genes (7): CDK17, FANCL, NMRK1, OR7A17, TMEM106C, HK3, TBC1D8

Column: pcbi.1005633.s013.xlsx-Table_S11-Unnamed_869
Caption: influenza symptoms, as shown in Fig 3 and S2 Fig. There were 10 sDNBs (**S11 Table**)  sDNB and early-warning signals based on the other threshold.(XLSX)  Click here for additional data file
Genes (7): TM7SF3, MYDGF, CASP4, SNF8, GLUL, ABI2, ZBP1

Column: pcbi.1005633.s013.xlsx-Table_S11-Unnamed_870
Caption: influenza symptoms, as shown in Fig 3 and S2 Fig. There were 10 sDNBs (**S11 Table**)  sDNB and early-warning signals based on the other threshold.(XLSX)  Click here for additional data file
Genes (7): DPYSL2, PKN2, ZNF222, C1GALT1, RASGRF1, CRK, MYO6

Column: pcbi.1005633.s013.xlsx-Table_S11-Unnamed_871
Caption: influenza symptoms, as shown in Fig 3 and S2 Fig. There were 10 sDNBs (**S11 Table**)  sDNB and early-warning signals based on the other threshold.(XLSX)  Click here for additional data file
Genes (7): ZNHIT3, POLE3, KEL, SMARCA5, PSME1, PSMA5, STX11

Column: pcbi.1005633.s013.xlsx-Table_S11-Unnamed_872
Caption: influenza symptoms, as shown in Fig 3 and S2 Fig. There were 10 sDNBs (**S11 Table**)  sDNB and early-warning signals based on the other threshold.(XLSX)  Click here for additional data file
Genes (7): NDUFS3, EDEM2, MXD1, GPC4, HTATIP2, APPL1, STOM

Column: pcbi.1005633.s013.xlsx-Table_S11-Unnamed_873
Caption: influenza symptoms, as shown in Fig 3 and S2 Fig. There were 10 sDNBs (**S11 Table**)  sDNB and early-warning signals based on the other threshold.(XLSX)  Click here for additional data file
Genes (7): IDH1, MMP25, COCH, ENTPD5, RPN1, DYRK3, ZNF124

Column: pcbi.1005633.s013.xlsx-Table_S11-Unnamed_874
Caption: influenza symptoms, as shown in Fig 3 and S2 Fig. There were 10 sDNBs (**S11 Table**)  sDNB and early-warning signals based on the other threshold.(XLSX)  Click here for additional data file
Genes (7): ZNF136, AGRN, GPR183, ECHDC3, TCF7L2, SETX, DLC1

Column: pcbi.1005633.s013.xlsx-Table_S11-Unnamed_875
Caption: influenza symptoms, as shown in Fig 3 and S2 Fig. There were 10 sDNBs (**S11 Table**)  sDNB and early-warning signals based on the other threshold.(XLSX)  Click here for additional data file
Genes (7): RAB5A, GK, HIGD1A, ANOS1, EDDM3A, UEVLD, ERH

Column: pcbi.1005633.s013.xlsx-Table_S11-Unnamed_876
Caption: influenza symptoms, as shown in Fig 3 and S2 Fig. There were 10 sDNBs (**S11 Table**)  sDNB and early-warning signals based on the other threshold.(XLSX)  Click here for additional data file
Genes (7): ZC3HAV1, FBXL7, DNAJC15, HK3, NEDD8, MEPE, OSBP2

Column: pcbi.1005633.s013.xlsx-Table_S11-Unnamed_877
Caption: influenza symptoms, as shown in Fig 3 and S2 Fig. There were 10 sDNBs (**S11 Table**)  sDNB and early-warning signals based on the other threshold.(XLSX)  Click here for additional data file
Genes (7): WDR44, SH3BGRL, KDM5D, MED21, LDLR, ATP11B, MS4A6A

Column: pcbi.1005633.s013.xlsx-Table_S11-Unnamed_878
Caption: influenza symptoms, as shown in Fig 3 and S2 Fig. There were 10 sDNBs (**S11 Table**)  sDNB and early-warning signals based on the other threshold.(XLSX)  Click here for additional data file
Genes (7): GALNT4, CDC73, MPO, ITGB3BP, MPHOSPH8, JUNB, CNTLN

Column: pcbi.1005633.s013.xlsx-Table_S11-Unnamed_879
Caption: influenza symptoms, as shown in Fig 3 and S2 Fig. There were 10 sDNBs (**S11 Table**)  sDNB and early-warning signals based on the other threshold.(XLSX)  Click here for additional data file
Genes (7): TBC1D22A, RALGPS2, POT1, SULT1B1, COL3A1, RCN1, FADS1

Column: pcbi.1005633.s013.xlsx-Table_S11-Unnamed_880
Caption: influenza symptoms, as shown in Fig 3 and S2 Fig. There were 10 sDNBs (**S11 Table**)  sDNB and early-warning signals based on the other threshold.(XLSX)  Click here for additional data file
Genes (7): LPCAT3, HSPA8, VAV3, MPG, SARS2, OLA1, GABRD

Column: pcbi.1005633.s013.xlsx-Table_S11-Unnamed_881
Caption: influenza symptoms, as shown in Fig 3 and S2 Fig. There were 10 sDNBs (**S11 Table**)  sDNB and early-warning signals based on the other threshold.(XLSX)  Click here for additional data file
Genes (7): CD58, LRCH1, TMED1, FGFR3, MRPL15, PGGHG, CTSO

Column: pcbi.1005633.s013.xlsx-Table_S11-Unnamed_882
Caption: influenza symptoms, as shown in Fig 3 and S2 Fig. There were 10 sDNBs (**S11 Table**)  sDNB and early-warning signals based on the other threshold.(XLSX)  Click here for additional data file
Genes (7): CASP3, IDO1, ADCY6, SUPT4H1, CFB, TBL1XR1, RRM2

Column: pcbi.1005633.s013.xlsx-Table_S11-Unnamed_883
Caption: influenza symptoms, as shown in Fig 3 and S2 Fig. There were 10 sDNBs (**S11 Table**)  sDNB and early-warning signals based on the other threshold.(XLSX)  Click here for additional data file
Genes (7): MPZL2, UBE2E1, FUBP1, RPL11, RNASEL, CTSH, CD244

Column: pcbi.1005633.s013.xlsx-Table_S11-Unnamed_884
Caption: influenza symptoms, as shown in Fig 3 and S2 Fig. There were 10 sDNBs (**S11 Table**)  sDNB and early-warning signals based on the other threshold.(XLSX)  Click here for additional data file
Genes (7): SIKE1, KARS1, VASH2, HIF1A, STX16, PCMT1, GCM2

Column: pcbi.1005633.s013.xlsx-Table_S11-Unnamed_885
Caption: influenza symptoms, as shown in Fig 3 and S2 Fig. There were 10 sDNBs (**S11 Table**)  sDNB and early-warning signals based on the other threshold.(XLSX)  Click here for additional data file
Genes (7): HMBS, CA4, ANKRD49, NDUFAF7, TARBP2, OSBPL1A, NSL1

Column: pcbi.1005633.s013.xlsx-Table_S11-Unnamed_886
Caption: influenza symptoms, as shown in Fig 3 and S2 Fig. There were 10 sDNBs (**S11 Table**)  sDNB and early-warning signals based on the other threshold.(XLSX)  Click here for additional data file
Genes (7): ITCH, PDE6G, CISH, CLCN6, EML1, MED28, SYNJ1

Column: pcbi.1005633.s013.xlsx-Table_S11-Unnamed_887
Caption: influenza symptoms, as shown in Fig 3 and S2 Fig. There were 10 sDNBs (**S11 Table**)  sDNB and early-warning signals based on the other threshold.(XLSX)  Click here for additional data file
Genes (7): MYL5, ACTA2, RPL30, NDUFAB1, SIX3, ZFYVE21, SERPINA1

Column: pcbi.1005633.s013.xlsx-Table_S11-Unnamed_888
Caption: influenza symptoms, as shown in Fig 3 and S2 Fig. There were 10 sDNBs (**S11 Table**)  sDNB and early-warning signals based on the other threshold.(XLSX)  Click here for additional data file
Genes (7): TIPARP, EHD2, MAK, TNFRSF9, FLI1, AIF1, RNF146

Column: pcbi.1005633.s013.xlsx-Table_S11-Unnamed_889
Caption: influenza symptoms, as shown in Fig 3 and S2 Fig. There were 10 sDNBs (**S11 Table**)  sDNB and early-warning signals based on the other threshold.(XLSX)  Click here for additional data file
Genes (7): NRTN, FBXL2, CASP7, ZNF22, BANF1, GZMK, RGS17

Column: pcbi.1005633.s013.xlsx-Table_S11-Unnamed_890
Caption: influenza symptoms, as shown in Fig 3 and S2 Fig. There were 10 sDNBs (**S11 Table**)  sDNB and early-warning signals based on the other threshold.(XLSX)  Click here for additional data file
Genes (7): SSB, NFASC, SLC39A9, RBM8A, SH3GLB1, GDE1, RER1

Column: pcbi.1005633.s013.xlsx-Table_S11-Unnamed_891
Caption: influenza symptoms, as shown in Fig 3 and S2 Fig. There were 10 sDNBs (**S11 Table**)  sDNB and early-warning signals based on the other threshold.(XLSX)  Click here for additional data file
Genes (7): DNAH17, SMC4, ZSCAN12, LAPTM4A, ZBTB22, ST3GAL2, PTPRK

Column: pcbi.1005633.s013.xlsx-Table_S11-Unnamed_892
Caption: influenza symptoms, as shown in Fig 3 and S2 Fig. There were 10 sDNBs (**S11 Table**)  sDNB and early-warning signals based on the other threshold.(XLSX)  Click here for additional data file
Genes (7): DBT, PRDM1, SP110, RIT2, GYG2, SRD5A1, OLFM4

Column: pcbi.1005633.s013.xlsx-Table_S11-Unnamed_893
Caption: influenza symptoms, as shown in Fig 3 and S2 Fig. There were 10 sDNBs (**S11 Table**)  sDNB and early-warning signals based on the other threshold.(XLSX)  Click here for additional data file
Genes (7): GSTA4, HPS5, STAM2, SYNJ1, CSGALNACT1, S100A9, JRKL

Column: pcbi.1005633.s013.xlsx-Table_S11-Unnamed_894
Caption: influenza symptoms, as shown in Fig 3 and S2 Fig. There were 10 sDNBs (**S11 Table**)  sDNB and early-warning signals based on the other threshold.(XLSX)  Click here for additional data file
Genes (7): ZNF654, DNAJA1, PSMB1, HSPA5, SNAPC3, MAGEA1, IFITM2

Column: pcbi.1005633.s013.xlsx-Table_S11-Unnamed_895
Caption: influenza symptoms, as shown in Fig 3 and S2 Fig. There were 10 sDNBs (**S11 Table**)  sDNB and early-warning signals based on the other threshold.(XLSX)  Click here for additional data file
Genes (7): HSPH1, UAP1L1, CCDC86, RPL26L1, SLC2A8, KLK11, HTR7

Column: pcbi.1005633.s013.xlsx-Table_S11-Unnamed_896
Caption: influenza symptoms, as shown in Fig 3 and S2 Fig. There were 10 sDNBs (**S11 Table**)  sDNB and early-warning signals based on the other threshold.(XLSX)  Click here for additional data file
Genes (7): CASP4, PTBP3, SRSF3, HCFC2, CXCL8, GCNT2, LRRTM4

Column: pcbi.1005633.s013.xlsx-Table_S11-Unnamed_897
Caption: influenza symptoms, as shown in Fig 3 and S2 Fig. There were 10 sDNBs (**S11 Table**)  sDNB and early-warning signals based on the other threshold.(XLSX)  Click here for additional data file
Genes (7): FUZ, DCBLD2, TASL, NDUFB6, POMP, GBP2, HIGD1A

Column: pcbi.1005633.s013.xlsx-Table_S11-Unnamed_898
Caption: influenza symptoms, as shown in Fig 3 and S2 Fig. There were 10 sDNBs (**S11 Table**)  sDNB and early-warning signals based on the other threshold.(XLSX)  Click here for additional data file
Genes (7): USP32, ZNHIT1, MPZL1, CHIT1, ARL6IP5, SDHC, PLXNA1

Column: pcbi.1005633.s013.xlsx-Table_S11-Unnamed_899
Caption: influenza symptoms, as shown in Fig 3 and S2 Fig. There were 10 sDNBs (**S11 Table**)  sDNB and early-warning signals based on the other threshold.(XLSX)  Click here for additional data file
Genes (7): CALCOCO2, POLR3D, PSMG1, HTATIP2, IRX5, PTPN3, ATXN7

Column: pcbi.1005633.s013.xlsx-Table_S11-Unnamed_900
Caption: influenza symptoms, as shown in Fig 3 and S2 Fig. There were 10 sDNBs (**S11 Table**)  sDNB and early-warning signals based on the other threshold.(XLSX)  Click here for additional data file
Genes (7): ZNF24, SLC39A1, PPID, C1R, MORC3, SSNA1, CBR1

Column: pcbi.1005633.s013.xlsx-Table_S11-Unnamed_901
Caption: influenza symptoms, as shown in Fig 3 and S2 Fig. There were 10 sDNBs (**S11 Table**)  sDNB and early-warning signals based on the other threshold.(XLSX)  Click here for additional data file
Genes (7): NRAP, GGH, GK, PPP2R5B, SPINT2, ADA2, AMOTL2

Column: pcbi.1005633.s013.xlsx-Table_S11-Unnamed_902
Caption: influenza symptoms, as shown in Fig 3 and S2 Fig. There were 10 sDNBs (**S11 Table**)  sDNB and early-warning signals based on the other threshold.(XLSX)  Click here for additional data file
Genes (7): IFT52, TGM2, ARAP2, MRPL23, CCN1, NUDT2, SLC7A5

Column: pcbi.1005633.s013.xlsx-Table_S11-Unnamed_903
Caption: influenza symptoms, as shown in Fig 3 and S2 Fig. There were 10 sDNBs (**S11 Table**)  sDNB and early-warning signals based on the other threshold.(XLSX)  Click here for additional data file
Genes (7): RPN1, BTK, H4C6, PMP22, CUL4B, CCR1, BCL2L10

Column: pcbi.1005633.s013.xlsx-Table_S11-Unnamed_904
Caption: influenza symptoms, as shown in Fig 3 and S2 Fig. There were 10 sDNBs (**S11 Table**)  sDNB and early-warning signals based on the other threshold.(XLSX)  Click here for additional data file
Genes (7): PARD3, RNF6, ARL6IP5, MIIP, HOXA1, CEACAM8, LPA
